Paper: PMC11800380
Source: Rummagene, which extracts columns of genes from supplementary tables. Genes are given as human symbols even where the study used another organism, and not in the table's order.

Column: ja4c13792_si_001.pdf-0-Unnamed_2
Genes (5): RPS19, RPS13, RPS5, RPS25, RPS29
